Paper: PMC13565117
Gene lists read by software from the paper's tables and supplementary files (Rummagene). Names were converted to human gene symbols, whatever the organism studied; row order is not kept.

Column: v1.xml-Table_1-Unnamed_0
Genes (35): CCL8, CCL20, CCL2, BDNF, CCL13, IL4, KITLG, CXCL13, TNFSF14, CXCL9, IGFBP4, CCL17, CCL7, IL3, FGF7, IFNG, IL7, EGF, IL1RN, IGF1, NTF3, FGF6, CCL1, IGFBP1, CNTF, IL6, IL15, IL2, TNF, CCL5, GDNF, IL10, IL13, LTA, IL5
